Source: Rummagene, which extracts columns of genes from supplementary tables. Genes are given as human symbols even where the study used another organism, and not in the table's order.

Genes (16): TP63, PTEN, ERBB2, PIK3CA, RANBP2, ERBB3, CASP8, RB1, KMT2D, TP53, CREBBP, KMT2C, FAT1, EP300, MAPK1, DDX3X
Column: 41598_2024_61271_MOESM1_ESM.pdf-30-HGNC_Symbol; 41598_2024_61271_MOESM1_ESM.pdf-30-Ensembl_Gene_ID

Paper: PMC11101482
